Source: Rummagene, which extracts columns of genes from supplementary tables. Genes are given as human symbols even where the study used another organism, and not in the table's order.

Genes (22): ARID2, BMP2, BMP4, BMP7, CASR, COP1, CTCF, FBN1, FMR1, GDF2, GRIN3A, HIVEP1, HSP90AB1, INSIG1, KDM5B, KLF4, LARP1, LIF, RICTOR, SALL4, SOX11, TP73
Column: 13046_2025_3310_MOESM5_ESM.xlsx-Table_S1-Upstream_Regulator

Genes (12): DSCAML1, FKBP10, GFI1, KLF4, LARP1, MFSD2A, PITX2, RAD51, RICTOR, TGM2, TP73, YY1
Column: 13046_2025_3310_MOESM5_ESM.xlsx-Table_S2-Genes

Genes (50): ACTN4, AGT, AHR, BCOR, CASP4, CLUH, EGFR, ELK1, ESR2, ETS1, F2, F2RL1, FN1, FOXA1, GATA6, HMG20A, HUWE1, IL1A, IL1B, KAT5, KCNJ10, MAP2K5, MAPK7, MAX, MECP2, MMP3, MYD88, NUPR1, OSCAR, PAX1, POU2F2, PTGS2, RGS4, ROR1, SCAP, SHC1, SLC15A4, SPRING1, SREBF1, SRF, TARDBP, TCF20, TGFB3, TIA1, TNF, TNFSF12, TRADD, TRAPPC1, TWIST1, WTAP
Column: 13046_2025_3310_MOESM5_ESM.xlsx-Table_S3-Upstream_Regulator

Genes (57): AGT, ARNT2, ATP2B2, CASP4, CD40, CD40LG, CSF2, CXCL12, DRD2, EGF, EGR1, EGR2, EHMT1, EPAS1, ETS1, F2, FGF10, FGF2, FN1, FOS, HGF, HIF1A, HMG20A, HNF1A, HUWE1, IL17A, IL4, IL5, MED1, METTL3, MRTFA, MYD88, NPM1, OSM, PIWIL4, POU5F1, RRAS2, S100A9, SIM1, SLC15A4, SMAD3, SMARCA4, SMARCAL1, SORL1, SP1, SPP1, SREBF1, SRF, STAT4, TAC1, TBX3, TNF, TNFRSF1B, TNFSF11, TP53, TREM1, TWIST1
Column: 13046_2025_3310_MOESM8_ESM.xlsx-Table_S2-Upstream_Regulator

Genes (229): ADAMTS18, AGER, AGT, ALB, ANGPT2, APP, AR, ATF2, ATF4, ATF6, BHLHE40, BMP4, BMPR2, BTK, C5, CAMP, CASR, CCN2, CD28, CD36, CD38, CD40LG, CDC42, CDH11, CEBPA, CEBPB, CGAS, CMTM3, CNTF, CREB1, CSF1, CSF2, CTNNB1, CTSG, CXCL12, DOCK8, DRD2, E2F1, EDN1, EDNRA, EGF, EGFR, EGR1, EHMT1, EIF2AK3, EIF4E, EIF4G2, ELF4, ELL2, EPAS1, EPHB4, ERBB2, ESR1, ESRRA, ETS1, ETS2, F13B, F2, FCGR2A, FEV, FGF10, FGF2, FOS, FOXA2, FOXL2, FOXO1, FOXO3, FSHR, GABARAP, GABARAPL1, GABARAPL2, GDF2, GDF9, GNAQ, GPER1, HGF, HIF1A, HMG20A, HMGB1, HMGXB4, HOXA9, IFI16, IFNA2, IFNG, IGF1, IGF1R, IGF2BP3, IGFBP2, IHH, IKBKB, IL15, IL18, IL1A, IL1B, IL1R1, IL1RAP, IL2, IL33, IL4, IL5, IL6, IL6R, JAG1, JAK2, JUN, JUNB, KAT2A, KCNJ10, KDM3A, KLF4, KLF6, KNG1, LEP, LGALS1, LHX1, LLGL2, LMX1B, MAP2K1, MAP2K4, MAPK14, MAPK8, MAVS, MED1, METTL3, MITF, MKNK1, MMP1, MRGPRX3, MRTFB, MSC, MSTN, MYC, MYOD1, NAMPT, NCF1, NCOA3, NFAT5, NFATC2, NFE2L2, NFKB1, NGF, NLRX1, NOD2, NR1I2, NRG1, NSUN6, NUPR1, ODC1, ORAI1, OSM, OTUB1, PAF1, PGF, PIWIL4, PLAG1, PPARA, PPARD, PPARG, PPRC1, PRKCA, PRKCD, PRL, PTGER3, PTGS2, RAC1, RAF1, RAG2, RELA, RELB, RGS1, RIGI, RIPK2, RNF20, RRAS2, RYR2, SAMSN1, SENP1, SETX, SLC15A4, SLC22A5, SLC29A1, SMAD3, SMAD4, SMARCA4, SMARCB1, SORL1, SOX2, SP1, SPI1, SPP1, SREBF1, SRF, SS18, STAT1, STAT3, STAT4, STING1, STK11, STRA8, STX18, SYVN1, TAF4B, TBX3, TCF4, TCF7L2, TFEB, TFPI2, TGFB1, TGFB3, TLR3, TLR4, TLR7, TLR9, TNF, TNFSF10, TNFSF11, TP53, TP73, TRAF3IP2, TRAF6, TREM1, TSHZ3, USF1, VEGFA, WNT1, XBP1, YAP1, ZC3H11A, ZC3H12A
Column: 13046_2025_3310_MOESM9_ESM.xlsx-Table_S2-Upstream_Regulator_DHA_treated_vs_untreated_CIMP

Genes (80): ABCB4, ACOX1, ADAMTSL2, ALDH1A2, ANLN, ANXA2, APOE, ARID2, AURKB, BBS4, BCOR, CBX5, CDK19, COPS5, CTBP1, DCAF1, DIO3, DNMT1, EGLN2, FBXO44, FKBP10, FLCN, GLB1, GLIS2, GMNN, GRIN1, GRN, GSR, HAVCR1, HDAC1, HLX, HNF4G, HOXC8, IKZF1, IKZF3, IL1RN, ILF3, IMMT, INSIG1, KLF3, LACTB, LATS1, MGA, MKKS, NCOR1, NCOR2, NPR1, OGA, PAK2, PCGF6, PEAR1, RAD21, RC3H2, REST, RGS2, RNF187, RNF2, RNF5, SCD, SFTPA1, SGPP2, SIAH2, SIN3A, SMURF2, SOCS1, SP110, SPOP, SPRY2, SSTR2, STAG2, STEAP3, TFRC, TGFBR2, TRAF3, TREX1, TSC1, TSC2, TXNRD1, ZBTB7A, ZMPSTE24
Column: 13046_2025_3310_MOESM9_ESM.xlsx-Table_S4-Upstream_Regulator_DHA_treated_vs_untreated_CIMP

Genes (320): ADAM17, AGT, AKT1, ALB, ANGPT2, ANXA7, APOC1, APP, AR, AREG, ARID1A, ARL4D, ARNT2, ATF2, ATF4, ATF6, ATM, BDNF, BHLHE40, BMP10, BMP2, BMP4, BRCA1, BRD4, BRD7, C1QA, CAMP, CASR, CCL5, CCN1, CCN2, CCND1, CCNE1, CCR2, CD2, CD28, CD38, CD3E, CD40LG, CD44, CDK2, CDK6, CDK9, CEBPA, CEBPB, CEBPD, CGAS, CHUK, CKAP2L, CMTM3, CNTF, CREB1, CSF1, CSF2, CTNNB1, CTSG, CXCL12, CXCR4, DCLK1, E2F1, E2F2, E2F3, EDN1, EGF, EGFR, EGR1, EHMT1, EIF2AK2, EIF2AK3, EIF4E, EIF4G1, ELK1, EP300, EPAS1, ERBB2, ERG, ESR2, ESRRA, ETS1, ETS2, F2, F2R, F2RL1, FCGR2A, FGF10, FGF2, FGFR3, FN1, FOXC1, FOXC2, FOXM1, FOXO1, FOXO3, FOXO4, FSHR, FUS, FZD9, GABARAP, GABARAPL1, GABARAPL2, GDF2, GLIS1, GNAQ, GNAS, GPER1, GPR15LG, GPR174, H2AZ1, HBEGF, HGF, HIF1A, HMG20A, HMGA1, HMGB1, HRG, IFI16, IFNA2, IFNAR1, IFNE, IFNG, IFNGR1, IFNL3, IGF1, IGF1R, IGF2, IGF2BP3, IGFBP2, IKBKB, IKBKG, IL11, IL11RA, IL12A, IL13, IL15, IL17A, IL17C, IL18, IL1A, IL1B, IL2, IL21, IL22, IL33, IL4, IL5, IL6, IL6R, IL7, ILK, IRF1, IRF3, IRF5, IRF7, IRF8, ITGA11, ITGA5, ITGAV, ITGB3, JAG1, JAK1, JAK2, JUN, JUNB, KAT2A, KAT6A, KDM3A, KDM6B, KITLG, KLF4, KLF6, LEP, LLGL2, LOXL1, LRPAP1, MAP2K1, MAP2K4, MAP3K1, MAP3K12, MAPK14, MAPK7, MAPT, MAVS, MEF2A, MET, METTL3, MIF, MITF, MMP1, MUC1, MYB, MYBL2, MYC, MYO6, MYOD1, NCF1, NCOA3, NCR2, NFAT5, NFATC1, NFE2L2, NFKB1, NFKBIA, NGF, NKX2-5, NOD2, NOTCH1, NPM1, NR3C2, NRG1, NSUN6, NTRK2, OLR1, OSM, PAF1, PALMD, PANX1, PAX7, PCLAF, PDGFB, PF4, PGF, PITX2, PIWIL4, PLAT, POU5F1, PPARD, PPRC1, PRKCD, PRKD1, PRL, PTEN, PTGER2, PTGS2, PTH, RABL6, RAF1, REL, RELA, RELB, RET, RETN, RETNLB, RNF138, RNF20, ROCK2, RRAS2, RUNX2, S100A4, SAMSN1, SASH1, SEMA7A, SETX, SHH, SIM1, SLC15A4, SMAD2, SMAD3, SMARCA4, SMARCB1, SOX2, SOX4, SOX9, SP1, SPP1, SRC, SS18, ST6GAL1, STAT1, STAT3, STAT4, STING1, STRA8, STX18, SYVN1, TAF4B, TAFAZZIN, TBX3, TCF7L2, TEAD2, TEAD4, TFDP1, TFEB, TGFB1, TGFB3, TGM2, THEM6, TICAM1, TIMP1, TLR3, TLR4, TLR5, TLR6, TLR7, TLR9, TNF, TNFRSF11A, TNFRSF1B, TNFRSF9, TNFSF11, TNFSF14, TNFSF9, TOR1AIP1, TP53, TP63, TPH1, TRA2B, TRAF3IP2, TRAF6, TREM1, TRPV4, USP7, VEGFA, WNT1, WNT3A, XBP1, YAP1, YBX1, ZBTB48, ZEB1, ZNF281
Column: 13046_2025_3310_MOESM9_ESM.xlsx-Table_S7-Upstream_Regulator_DHA_treated_vs_untreated_LOW

Genes (107): ABCB4, ACOX1, ADAM12, ADAR, AIM2, ANLN, APOE, ATP7B, BANF1, CASZ1, CAT, CBL, CBX7, CDK19, CDKN1B, CNOT6L, COL18A1, COL5A1, COMMD1, DCAF1, DICER1, DNMT1, DYRK1A, E2F4, EGLN2, EGR3, EIF4B, EIF4EBP1, EIF4EBP2, ETV7, FABP3, FBXO44, FKBP10, FKBP5, FOXA1, GFI1, GNB1, GPX1, HBB, HLX, IFITM3, IFRD1, IKZF1, ILKAP, IMMT, INSIG1, IRF4, KDM5B, KLF3, LACTB, LAMA4, LAS1L, LATS1, LILRB1, LRP1B, MAGI1, METTL14, MGA, MTM1, NCOR1, NOP2, NOSTRIN, NPC1, NPC2, NPR1, OGA, OVOL2, PAEP, PAX5, PEAR1, PELP1, PIK3CG, PLA2G10, PRKAA2, PSMB11, PTPN6, RB1, RBL1, RBL2, RC3H1, RCN3, RNF187, RNF2, RNF5, SATB1, SAV1, SCD, SIAH2, SIRT1, SIX1, SPOP, SPRY2, SPTLC2, SSTR2, STEAP3, TAF4, TFRC, TIMP3, TREX1, TRIM24, TRIM38, TSC1, TSC2, ZBTB7A, ZFP36, ZFP91, ZMPSTE24
Column: 13046_2025_3310_MOESM9_ESM.xlsx-Table_S9-Upstream_Regulator_DHA_treated_vs_untreated_LOW

Genes (23): ABCB4, ADAR, APOE, CDKN1B, COL18A1, DICER1, DNMT1, DYRK1A, GFI1, GNB1, LILRB1, METTL14, NPC2, NPR1, PIK3CG, PRKAA2, RB1, SIRT1, SIX1, SPRY2, TIMP3, ZBTB7A, ZFP36
Column: 13046_2025_3310_MOESM9_ESM.xlsx-Table_S10-Genes

Genes (99): ADAM17, ADAMTS18, AGT, APP, AR, ARNT2, ATF4, BHLHE40, BMP2, BMP4, C5, CMTM3, CREB1, CSF2, CXCL12, E2F1, EGF, EGFR, EGR1, EHMT1, EIF2AK3, EIF4E, EPAS1, ERBB2, ESR1, ETS2, F2, FEV, FGF2, FOXA2, GATA2, GNAQ, GNAS, HIF1A, HMG20A, HSF1, HTT, HUWE1, IFNA2, IFNG, IGFBP2, IHH, IL15, IL1B, IL2, IL33, IL4, IL6, JUN, MAP2K1, MAPK14, MAPK8, MITF, MYC, MYO6, NFAT5, NOD2, NPM1, NR3C2, NRG1, ORAI1, OSM, PIWIL4, PLAG1, PPARA, PPARD, PRKCA, PRKCD, PRL, RAF1, RAG2, REL, RELA, RIPK2, RNF20, RRAS2, SALL4, SENP1, SIM1, SMAD3, SMARCA4, SMARCB1, SP1, SRF, STAT1, STAT4, STX18, SYVN1, TCF7L2, TGFB1, TLR4, TNF, TNFSF10, TNFSF11, TP53, TREM1, VEGFA, WNT3A, XBP1
Column: 13046_2025_3310_MOESM10_ESM.xlsx-Table_S2-Upstream_Regulator

Paper: PMC11834541
